Source: Rummagene, which extracts columns of genes from supplementary tables. Genes are given as human symbols even where the study used another organism, and not in the table's order.

Genes (126): P2RY13, ACP2, RASGRP3, HPS4, ARHGAP22, TNFRSF17, TJP1, CTSF, NRIP1, TGFBR2, HSPA1A, BLNK, DAGLA, LY96, FSCN1, KCTD12, KCNK13, CCR5, CD14, ATP8A2, IL10RA, CYSLTR1, PTPRM, LTC4S, ADRB1, ABCC3, F11R, RHOB, UPK1B, RGS1, ADAMTS16, CKB, CMKLR1, P2RX7, GOLM1, ST3GAL6, LRP12, PPM1L, FRMD4A, RAPGEF5, SNX24, CRYBB1, NUAK1, PLXDC2, ACVR1, DST, FOS, ENTPD1, IL1A, TNFRSF11A, TTC28, SLC2A5, AK1, RAB3IL1, FGD2, TMC7, TLR4, ABHD12, SPARC, BCO2, CX3CR1, TUBGCP5, TLR7, RILPL1, P2RY12, HAVCR2, ABI3, TREM2, AGMO, CTTNBP2NL, GTF2H2, EGR1, ADAP2, SPINT1, HEXB, TMEM86A, ICAM1, KCND1, EBF3, SGCE, TGFBR1, CADM1, P4HA1, GAS6, SERPINE2, OPHN1, PPFIA4, SCAMP5, TLR6, PON3, PPP1R9A, FCGR1A, NAV2, OLFML3, SLC24A3, TPPP, CLSTN1, USP2, BHLHE41, EXTL3, DNAJB4, LGMN, ATF3, CSF1R, SLCO2B1, GPR34, PMEPA1, HPGDS, B4GALT4, APBB2, PROS1, CXXC5, STAB1, PDE3B, P2RY6, LAG3, ADAMTS1, PALD1, SCOC, LIPH, PDGFB, SLC46A1, EPB41L2, MLPH, PLXNA4, GBGT1
Column: GLIA-71-334-s008.xlsx-TableS14_kmeans_cluster_butovsk-gene
Caption: Table S14 kmeans cluster butovsky  Click here for additional data file

Genes (30): FCMR, DSC2, LGALS3, DNAH11, UBE4A, MDFIC, LGALS1, IRF4, MCEMP1, UPP1, SIT1, MAP4K1, ADGRE3, ADAM8, ADGRE1, ARHGEF16, FCN1, CXCR3, ZAP70, S100A12, IL1R2, SLC11A1, CD69, SCART1, THEMIS, FCN2, CYP7A1, SMPDL3A, BTC, LAG3
Column: GLIA-71-334-s018.xlsx-TableS8_top30_genes_macrophage-Gene_name; GLIA-71-334-s018.xlsx-TableS8_top30_genes_macrophage-human_orthologue
Caption: annotation were are all expressed at <1 FPKM in microglia samples (Figure 4, Table **S8**)  Table S8 top30 genes macrophage  Click here for additional data file

Genes (156): RUMY1, CIITA, PRICKLE3, TEP1, RAB3IL1, RHBDF2, CSF1R, TGFBR1, DTX2, GBGT1, TLR6, TLR7, MLXIPL, STK32B, JAK3, LPAR5, P3H2, CX3CR1, PABPC1L, APBB1IP, FGD2, P2RY12, ACKR2, HSPA1A, PRKCD, LTC4S, ITPR2, GPC2, SUSD3, GCNT2, RGS16, TMC8, ARHGAP22, FCGR1A, PPP1R13L, ADAM28, ACSM5, RASAL3, SOCS6, LPCAT2, FOLR2, TBX19, SIPA1, LYL1, ENPP1, TLR3, HPGDS, ADGRG1, GHRL, UBA7, BATF3, PCED1B, SCIN, INPP5D, PLD4, CYTL1, RUNX2, SIGLEC11, ENTPD1, HSPA1B, SLC2A5, ADCY7, TMEM156, BHLHE41, LRRK1, ARHGAP27, OLFML3, SCARF1, TP53I13, NFATC2, ABHD15, PIEZO1, A2M, LIPG, PALD1, TMEM255B, CLDN7, P2RY13, RGL3, PDGFB, SH3TC1, MTHFD1L, REEP4, ABCC4, ARHGAP6, ADGRG5, GAL3ST4, MKNK1, TLR5, PGGHG, MYO7A, IL18, TP53I11, TAL1, LOXL3, LIPC, KCNK13, TMEM106A, PCDH12, MAF, MRC2, MSH5, SYT6, CPED1, SLC9A9, SRGAP2, SPNS3, ABI3, BLNK, CREB3L2, DENND3, SLCO2B1, CABP4, ST6GAL1, WNT5A, BNC2, DLEC1, GPR34, AXL, RUMY4, DOCK8, PRAM1, PIK3R6, CARD9, ENGASE, SAPCD1, C3, DISC1, ARHGAP24, ZFHX3, PLCB2, RASGEF1C, RUMY2, SPTLC3, ARRDC5, PLVAP, PLA2G4A, TMEM86A, ATP8B4, GDPD3, ADRB2, PGM5, BMP2K, PLXDC2, MMP2, CARD11, SIGLEC10, RPGRIP1, RUMY3, RCN3, PTGS1, MERTK, FMNL3, ZFP36L2, VASH1, IGSF10
Column: GLIA-71-334-s010.xlsx-TableS13_kmeans_cluster_galatro-gene
Caption: Table S13 kmeans cluster galatro  Click here for additional data file

Genes (7): SLC2A5, MS4A7, C3, FBP1, HK2, DMP1, LPAR5
Column: GLIA-71-334-s003.xlsx-TableS10_regional_pig_microglia-Gene_name; GLIA-71-334-s003.xlsx-TableS10_regional_pig_microglia-human_orthologue
Caption: 14 genes overlapped with the 239 pig microglia signature genes (Figure 5c and Table **S10**)  Table S10 regional pig microglia  Click here for additional data file

Genes (188): SALL1, PPFIBP2, CTTNBP2NL, SMAP2, BMF, SH3TC1, IL18, TMEM176B, MMP14, ZNF385A, SGMS2, IRAK2, AXL, ARHGAP27, FGF1, HOMER3, UBE2E2, CNPY3, CREG1, TSC22D2, NAV3, NPEPL1, ATG4A, VCAM1, VSIR, ITM2B, IL13RA1, CERS4, RIN2, POU2AF3, LRCH1, KCNK13, WASF2, LRP4, ARSB, ACSS2, FMNL3, RCBTB2, TLR3, BMP2K, HTRA1, ZBTB46, DRAM2, STARD8, HSPBAP1, RNF128, USP9X, PDE7A, SIRPA, TMEM86A, FAM13A, ADAM28, ZMYM1, LGALS8, A2M, SGK3, SLC46A3, PTPRJ, FRMD4A, PLTP, GNG11, HPGD, SLC25A28, ADRB2, RASA3, TAL1, OAS2, ANK1, LRMDA, BHLHE41, GNAS, LRRK1, FAM20A, SIPA1L2, RGS9, SRGAP2, ARRB1, NPC2, EGFL7, CITED2, MRC2, ARAP3, SLC29A3, DISC1, SLC46A1, PTGDR2, GALNT1, CYP4V2, PIK3CG, JUP, ECE1, PRCP, ARHGAP12, PLVAP, ZMYM6, NIPA2, ENTREP1, NAP1L5, CD81, SNX18, TMEM35B, MMP2, ENTPD1, FRMD4B, PPM1J, TFPI2, ADGRG1, ARHGAP17, ERO1B, HGF, RNASET2, SLCO2B1, THBS2, ZNF251, DHRS3, ZFPM1, DDX49, ZNF703, CST3, CD1D, IFNGR1, RAB32, ETS2, PMP22, IFIT2, COL1A2, RASSF8, MEF2A, DTX4, GGA2, FRMPD1, EGFL6, ARHGAP24, SLC12A9, ST3GAL6, MERTK, ZNF467, MACROH2A1, TRPM2, PLA2G4A, CCND1, RHOBTB1, GM2A, LY75, ADAMTS10, SLC16A7, TIE1, ARMCX6, CDH1, LOXL3, OGFRL1, CRYBG3, TESC, TMEM176A, LTBR, ALG8, EPB41L2, SERPING1, ABCA1, CAPN3, SMURF1, MEF2C, ABCD1, BCAR3, ANKRD10, TLN2, NECTIN2, RELT, MAML3, RHOQ, OSBPL11, ZNF655, CLCN5, STX7, DPP10, ZNF3, TRIM14, TSPAN7, ERCC6, CCDC8, SLC8B1, IL1RAPL2, PHKA1, CXCL10, NOD1, CAVIN1, FMN1, SLC4A7
Column: GLIA-71-334-s004.xlsx-TableS3_DEG_removed_based_on_br-Gene_name
Caption: all cell types in the Brain RNAseq dataset (http://www.brainrnaseq.org) (Bennett et al., 2016) (Table **S3**)  Table S3 DEG removed based on brainrnaseq  Click here for additional data file

Genes (181): TLN2, NIPA2, ADGB, MEF2A, DISC1, FRMD4B, ATG4A, FAM20A, PPFIBP2, ARHGAP24, STARD8, PHOSPHO1, CST3, MEF2C, CTTNBP2NL, CXCL10, POU2AF3, EGFL7, RNF128, IRAK2, PLTP, SLC4A7, BCAR3, A2M, THBS2, TMEM86A, TRIM14, LOXL3, LGALS8, ZNF251, ENTPD1, SLC25A28, USP9X, MMP14, TMEM176B, VSIR, ERCC6, RASSF8, MMP2, FGF1, COL1A2, ZNF385A, PLVAP, ZMYM6, ANKRD10, ARHGAP12, STX7, ANK1, MRC2, SGK3, JUP, ZNF467, TESC, LRRK1, CLCN5, CYP4V2, HSPBAP1, CAVIN1, ADGRG1, ACSS2, CRYBG3, ARHGAP17, SLC46A3, LTBR, UBE2E2, ZNF3, CAPN3, ARHGEF40, IFIT2, ARAP3, EPB41L2, MERTK, CITED2, ZFPM1, GGA2, NPEPL1, SLC8B1, DTX4, TMEM176A, ECE1, ETS2, SH3TC1, ARRB1, MAML3, DHRS3, TIE1, TAL1, TRPM2, CD1D, ABCD1, RASA3, HPGD, ZNF655, PTGDR2, CCND1, PPM1J, FRMPD1, SIPA1L2, CERS4, LRCH1, DPP10, ARSB, ABCA1, GM2A, SLC29A3, SMURF1, DRAM2, FAM13A, ERO1B, RHOBTB1, PHKA1, SMAP2, CD81, PMP22, NPC2, ZMYM1, SGMS2, NECTIN2, ZBTB46, VCAM1, RIN2, HTRA1, IFNGR1, IL18, SLC16A7, PDE7A, BMF, OGFRL1, FRMD4A, IL13RA1, LRP4, TFPI2, SLC46A1, EGFL6, PRCP, IL1RAPL2, CREG1, SALL1, ZNF703, CNPY3, WASF2, LRMDA, RCBTB2, RHOQ, TSC22D2, ENTREP1, RGS9, FMN1, PIK3CG, ADRB2, ADAMTS10, PLA2G4A, CDH1, DDX49, TLR3, SLC12A9, AXL, FMNL3, OSBPL11, ITM2B, CCDC8, BHLHE41, OAS2, BMP2K, KCNK13, ST3GAL6, ARMCX6, NCKAP5, ADAM28, SLCO2B1, MACROH2A1, PTPRJ, HGF, SNX18, SERPING1, GALNT1, TMEM35B, ALG8, RELT, NAV3, ARHGAP27
Column: GLIA-71-334-s004.xlsx-TableS3_DEG_removed_based_on_br-human_orthologue
Caption: all cell types in the Brain RNAseq dataset (http://www.brainrnaseq.org) (Bennett et al., 2016) (Table **S3**)  Table S3 DEG removed based on brainrnaseq  Click here for additional data file

Genes (123): FBP1, COL27A1, AMPD3, C3, NAGPA, TP53I11, SLC2A3, PPP6C, B3GNT3, PDCD4, PTMA, RALB, FNIP2, BCL6, FCRL1, STAB1, ARPC5, MTMR14, GGTA1, SELENOP, FNTB, ARMCX2, MS4A7, SLC30A1, SLC15A3, MAP3K9, WDR7, FAM20C, ABRAXAS2, KLF2, STX11, SH3KBP1, YWHAB, PLVAP, MAML3, NOD1, CD1D, COL4A2, AP2M1, ZNF646, LONRF3, SH2B3, CD48, RHOB, SLC66A1, PLCG2, ITGA9, SLC2A5, GAA, SLC20A1, CSF1, SOAT1, CD37, GATA5, CYRIA, RAB10, PTPRE, ETS2, BASP1, HK2, GBA1, MAML2, RAP1B, TBC1D14, EPS8, CHMP5, USP24, MTCL1, C2, SUB1, AFG2B, FNDC3B, RGL1, NAPSA, AKR1B1, SCPEP1, SLC39A10, CD74, CTSB, SPP1, EDEM1, ST6GAL1, SNX3, WDFY3, ITGA6, CTSA, CD82, CLIP1, LTA4H, KDSR, DMP1, ADCY9, CASS4, SQOR, PRKAR1A, NHSL2, TMEM132A, MTSS1, BTG1, HSD17B1, ARMC2, STK17B, NDRG2, PDE3B, RTF1, SLC27A4, GPD1L, STX12, TSC22D2, GAS6, DHRS9, SUN2, LPAR5, MMP15, TNFRSF21, FAT2, ANXA7, ITGAL, MAP3K1, GGT7, PSME3IP1, PITPNA, MSL3
Column: GLIA-71-334-s001.xlsx-TableS9_regional_variation-Gene_name
Caption: identified 150 genes with significant variation across these regions (adjusted p < 0.01; Table **S9**)  Table S9 regional variation  Click here for additional data file

Genes (120): SH3KBP1, SLC20A1, GAS6, CTSA, MS4A7, PTPRE, CD74, PTMA, FBP1, STX12, RHOB, SUN2, SLC15A3, RTF1, PDE3B, CSF1, FAM20C, C2, EPS8, CASS4, NAPSA, HSD17B1, SOAT1, SLC66A1, SNX3, YWHAB, TNFRSF21, SH2B3, CYRIA, ETS2, RAP1B, KDSR, FNIP2, ANXA7, CHMP5, SELENOP, WDR7, NDRG2, CD82, PDCD4, PITPNA, GGT7, ARMC2, GATA5, ARPC5, CLIP1, SPP1, LTA4H, TBC1D14, MTMR14, MAP3K9, SLC30A1, ADCY9, SYNE1, STK17B, WDFY3, USP24, RGL1, TSC22D2, SUB1, CD48, CTSB, MSL3, GPD1L, BASP1, MTSS1, BCL6, TP53I11, SLC2A5, NHSL2, NCKAP5, MMP15, ARMCX2, MAP3K1, GAA, PSME3IP1, PRKAR1A, COL27A1, DMP1, STAB1, FMN2, AP2M1, MAML3, ZNF646, RALB, KLF2, ABRAXAS2, B3GNT3, AKR1B1, PPP6C, SCPEP1, LONRF3, MAML2, AMPD3, EDEM1, RAB10, FAT2, HK2, FNDC3B, ITGAL, ITGA9, GBA1, SLC27A4, CD1D, PLVAP, MTCL1, AFG2B, TMEM132A, ST6GAL1, NAGPA, BTG1, LPAR5, STX11, PLCG2, DHRS9, ITGA6, CD37, SLC39A10, COL4A2, C3
Column: GLIA-71-334-s001.xlsx-TableS9_regional_variation-human_orthologue
Caption: identified 150 genes with significant variation across these regions (adjusted p < 0.01; Table **S9**)  Table S9 regional variation  Click here for additional data file

Genes (913): CPSF6, SYNE3, S100A6, HS1BP3, PTPRE, SSR4, SMPDL3A, MIMS2, CD38, ST6GALNAC2, SPATA13, PFN1, NME1, TPST1, TIMELESS, GPR68, SLC25A24, TNFAIP2, FLNB, EHD1, EZR, CXCR3, PHLPP2, STK17A, GSN, CD4, NLRP12, MYO1G, RIPOR2, LIMA1, RESF1, KNTC1, ARHGEF3, CCL4, CKAP2L, ITIH5, PIK3IP1, CCSAP, TNFRSF25, VOPP1, E2F7, CEP170B, CARS1, CDNF, CHTF18, ATP10A, RRM2, AHR, KIF23, FEN1, CDCA7L, ZBTB32, CCL23, RPL10A, PSMB9, ANXA5, BLTP3B, TTC7A, PRKCE, SLAMF6, RHEX, CHST11, LCK, ADAM8, STEAP4, PTPN7, LLGL2, MTMR8, TIGIT, MAB21L2, STK38, ZNF618, SRGN, COL15A1, SYCP2, ISOC1, GPR82, ESYT1, CENPA, FHL3, EML2, SLC16A1, TACC3, RPLP0, DEF6, RGS14, NR4A1, CAPN2, FANCI, EGR1, NET1, CXCR2, CHN2, GINS1, MKNK2, RAB8B, BHLHE40, ITGA5, PDLIM7, TBC1D2, MPDZ, NR4A3, CDCA7, ZNF792, AGAP2, SYT3, CRACR2A, EMILIN2, NCAPH, LAX1, UNC13D, CRTC3, FAR2, TXK, CD109, F13A1, MYADM, CD101, ADAM12, ZNF367, SIK1, THEMIS, UBL3, S100A9, SLC9A1, HS6ST1, S100A8, HIP1R, CCL5, RAB8A, CCDC107, PRKD2, EZH2, GSR, VDR, EGFR, SMPDL3B, BTN2A2, MAN1A1, MATK, LRRFIP2, ZC3H12A, ABLIM1, PARP8, SIPA1L1, ID2, ACOT7, AQP3, TSPAN13, LMNA, GZMH, BRI3BP, STT3B, SLC35D1, FNBP1, PMAIP1, DUSP5, LDLR, SIGIRR, SPC24, UBXN11, KIF14, KIF13A, MCTP2, EAF2, TES, DAPK1, POLE, DNAH11, FCRL4, DAAM1, CDR2, ARF6, CEBPB, FCN2, GATA3, AHI1, TLDC2, POLQ, CAMK4, DUOX2, GPR132, CDCA5, NDE1, FAM111A, GLIPR2, CTLA4, HSPB1, STK39, ZNF683, TPX2, TRAF4, ARHGDIB, EGLN3, IRF4, LGMN, AHRR, ERAP2, SLC16A6, CDC42EP3, NCAPD2, STXBP2, CSF1, RSAD2, RPL18A, H1-3, ACTG1, HLA-DRA, GCNT1, SLC25A6, FANCD2, LGALS1, NHSL3, MAPKAPK2, CCDC69, GRAMD1B, TEDC1, STK17B, RDX, CRIP2, TXN, FITM1, MRPS25, LFNG, YBX3, C21orf91, JDP2, POLD1, GLCCI1, IL1A, PTPN4, ANTXR2, RPS12, SLC38A1, HMMR, HS3ST3B1, KCNAB2, ITGB7, SIT1, SCLY, LMNB1, PECAM1, TFRC, PCLAF, ACSL4, CST7, SLC5A6, DMXL2, PBX3, CFP, SETBP1, OSBPL1A, FOXP1, CIITA, BCL11B, KIF15, TNFSF9, MOB3A, STX1A, PPP1R16B, RPL13, AGTPBP1, MCEMP1, YWHAZ, LDHA, DAB2, STMN1, CDC45, SUSD1, ORC1, TMC8, CRYBG1, BTC, RORA, SLC1A4, OAT, RPS5, CENPE, PDGFD, WIPF1, TMSB10, COMMD6, UBE2J1, GRAMD2B, CDKN1A, SHKBP1, UPP1, IQGAP2, CD40LG, MAP3K1, CARMIL2, P2RY10, CLEC2B, SCML4, MAP4K1, GPR183, UTRN, NDRG1, PLEKHG3, SKAP1, ASPM, REV1, NIBAN2, LAG3, PLSCR1, ADAMTSL4, BACH2, TTC39C, TESPA1, CD69, RASA2, MYOF, BCL2A1, IL2RG, SPTBN1, ETS1, TTC39B, WEE1, ASF1B, CD226, CAST, LIMK1, KCTD15, RPL7A, CLIC4, PRDX6, DNAI3, ZNF831, RPL32, IQGAP1, BUB1, KIF22, TRIB2, CEBPD, SH2D3C, ACP5, BHLHA15, AHCY, IL1R2, RECQL4, EGR3, RPSA, TRERF1, LTA, PDE4D, PTGR1, PTPN1, GBP1, UHRF1, MDFIC, BCL3, SGO2, TIMP1, CXXC5, GRK5, DENND4A, ACKR4, CLEC7A, CHST15, JADE1, PTPN3, RGCC, SBK1, PYGB, CD247, PLBD1, BDH1, SLC4A11, SCART1, CDT1, CYP4F3, SLAIN1, OPTN, ZAP70, MMD, EMB, EMP3, SATB1, GCLC, DIAPH1, CTSH, THBS1, RETREG1, GAS7, SGO1, TAC3, CNN2, VWA5A, SERHL2, FAM117A, ARL6IP5, CXCR5, GFI1, CCNF, SPN, RMI2, DTL, DPP4, FFAR2, NCAPG2, CBLB, MASTL, JAML, ZDHHC14, MLLT3, FXYD5, RASGRP2, COLEC12, TRPV2, PI4K2B, RBM38, SPC25, ITGA4, SLC11A1, CCL3L1, TCF4, CKAP2, CASTOR1, DSC2, TMEM123, SLC9A7, CSF3R, RAB27A, CEP55, EHF, ADGRE3, TMEM154, SH2D2A, EIF3F, ATP8B4, CPD, RPS6, PCK2, EHD3, SLCO3A1, ITIH3, EMP1, RAC2, FOXM1, NEMP2, UBE2S, STK10, FLVCR2, PET100, GPX1, LACTB, SOCS1, PNP, RASAL1, PCED1B, GAREM1, HIVEP2, CYP7A1, GRAP2, CYFIP2, SLC41A1, LDLRAP1, KIAA0040, FOXO1, PDCD1, TOX, HSF4, GPNMB, ENPP1, RUNX2, F5, KCTD10, NCR1, RIN3, ANXA1, MYB, MYO5A, S100A4, SLC4A4, TPPP3, MICALL1, UAP1, FASLG, PHLDA1, TSPAN2, GADD45B, DUSP2, TPM3, PFKFB2, SLC15A2, RBM23, IL1RAP, ARAP2, TAF4B, FN1, ACTN4, IL12RB1, PCGF5, TONSL, CTSW, UCP2, HYCC1, JCHAIN, TSPAN5, SLC1A2, MYH3, RARA, STAMBPL1, SOCS3, TNFAIP3, ARHGAP11A, CSRP1, OTUD7B, EME1, SYTL3, LEF1, CD244, PPBP, PIK3C2B, TREML2, KIT, KIF18B, TKT, RASSF1, UBD, SEPTIN11, DAPK2, PPARG, SOD2, LCN2, MFSD6, TRAF5, EGR2, MTBP, L1CAM, HLF, NIBAN1, CD9, ANGPTL4, CENPF, LIMD2, ACTN1, GRK6, CLEC17A, H2BC11, ANGPTL1, LGALS3, ADGRE1, B4GALT5, COXFA4L3, SH3BP5, GRB10, RPL8, CSRNP1, SAMHD1, ITPR1, TUBA4A, FRY, IMPDH1, KIF2C, H2AX, MICAL1, KIF11, B3GALNT1, CKS2, ALDH2, DUSP4, ANXA2, CCNB3, TYMS, KLF8, CTSB, LRBA, PPA1, LDHD, TNIP1, SLC35H1, BICDL1, JAZF1, NCALD, BCL2L1, LIN9, SMC4, ECM1, RCAN3, PLCL1, ZBTB16, IFT80, S100A12, ARHGEF1, KIFC1, MOV10, CREM, DPF3, TBXAS1, CAVIN3, ABCB1, TK1, SV2C, ST8SIA4, OSBPL3, ANXA4, KIAA1217, TCF19, CXCR4, KCNQ5, TP73, OR51E1, GLB1, E2F1, ZRSR2, NT5C, SPNS1, SRM, NALF2, CD44, MXD3, TNIK, PARD3B, HMGB2, ZSWIM7, KCTD9, MCM4, PTGER4, ADD3, HOPX, SHCBP1, MYO1E, SPOCK2, SPIB, IL10RB, DOCK5, RGS16, UBTD1, GCH1, SPTAN1, VRK1, ARHGAP30, FOSL2, E2F2, RAB11FIP4, CD59, PON2, ECT2, SFMBT2, H2AC21, CEP164, FER, CYSLTR2, CCL24, ABCC1, MOB2, FBL, IKZF3, ATG16L2, NFKB2, GPR174, CSTB, A4GALT, TSPO, ENPP4, STEAP3, CASZ1, PPP1R3D, AEN, IL2RB, DUOXA2, TRIOBP, TAGLN2, MT-CO1, MPP7, ZDHHC23, SH3BGRL3, CRY1, GDPD5, SEPTIN6, PDXK, CSGALNACT2, PGGHG, SLC2A3, EPHB6, PLXDC2, FUOM, SLC6A9, SLC7A5, ARL4C, ITGA1, RFX2, TNK1, PAM, FABP5, TRAF3IP2, VIM, MBOAT1, SULF2, RPS6KA3, PFKP, INPP5B, CDCA2, S100A10, CCR2, BCL11A, CIT, CENPH, MCM5, HK3, PHACTR2, KCTD17, R3HDM4, IL2RA, SLC41A2, RAB11FIP1, FCMR, LPIN1, MYBL1, LAMB1, DAP, MAPK6, SEPTIN1, PTPN22, KIF20A, FCN1, CHAF1A, SYTL1, INPP4A, TMOD3, P2RY8, IL12RB2, ARRDC4, ATP2B4, ARHGEF16, CERKL, MCM2, SLF1, PRC1, ADGRE5, MNDA, SULF1, VASP, TICRR, PAOX, SARS1, RALGAPA2, PTP4A3, PYGL, CCDC88C, ARID5B, DYRK3, TNIP3, CD74, FTH1, TTK, RFTN1, PRKCA, H3C6, BCAT1, SVIL, ZGRF1, NFIL3, PRDX4, NAPEPLD, ELL2, SFT2D2, TUBB4B, PLEC, NUP210, RASGRP1, H2AC12, NKG7, IFIH1, RBL1, PTGS2, SUN2, KLF11, CDYL2, TMC6, SMPD1, TMEM71, CAMKK2, APH1B, DLGAP5, GFOD1, SELL, GEN1, WFS1, POU2AF1, OLR1, CISH, TP53I11, SORL1, UNC119, PRKCQ, XCL1, MRC1, KIF4A, SH3KBP1, HIVEP1, MAN1C1, TMEM120B, CRYBG2, CCDC50, KLF4, RALGPS2, SDC2, SLC12A2, CDC25B, NHERF1, RPL13A, CLSPN, GRAMD4, CD300LF, TLE5, OXCT1, PRR5L, KLRK1, CTSL, ITGA3, CDC20, RPS19, SLC35F2, KIAA1671, INF2, IL27RA, SLA2, HNMT, ADGRG5, CD5, UBE4A, NCAPG, ITPR3, ANKRD33B, ANO9, RASGRP3, STAT4, KLF12, CD55, PAFAH2, COX4I1, LONRF1, CAPG, TNFRSF18, SLC37A3, TCF7, GPR65, CD200R1, ARHGEF18, PACC1, NUCB1, ETHE1, RORC, PANX1, TNFSF13B, TNNI2, PIM1, ANKRD28, MCM10, PLEKHG1, AOAH, DIAPH3, E2F8, ESPL1, AIFM2, FAM43A, ZFR2, ISG20, IRS2, CDCA8, FBXO34, CD163, MAGOHB, FLNA, GPR55, KCNA3, JAKMIP1, ASNS, ITPRIPL1, CTSC, ELL3, ANXA6, SYTL2, NFKB1, SLAMF1, CDK2AP1, DDX60, HDAC7, S1PR2, SIGLEC5, PLCD1, ARG1, CD93, AURKB, SERPINI1, MARCHF2, INCENP, ASB2, IKZF2, DYNLT3, SLAMF7, PABPC1, MAST4, NUAK2, ADAM19, TEC, ODC1, TBC1D10A, TOPAZ1, FAS, RUNX3, CTSZ, MYBL2, GPR52, BPGM, REL, RPS8, PELO, IKBKE, TOP2A, ACAP1
Column: GLIA-71-334-s006.xlsx-TableS7_highly_expressed_in_mac-Gene_name
Caption: produced a high‐stringency set of 1031 genes enriched in macrophages compared to microglia (Table **S7**)  Table S7 highly expressed in macrophage  Click here for additional data file

Genes (894): BDH1, EMP3, PCK2, IQGAP2, S100A12, ACP5, UBXN11, MYH3, GCLC, CAVIN3, MBOAT1, BTC, RGS14, FBXO34, ABCB1, THBS1, NKG7, KCTD9, FER, RETREG1, SPC25, KLF12, UBL3, CEP55, TRIB2, PAFAH2, IL10RB, DUOXA2, PLEKHG1, SMPDL3B, DUOX2, RPS8, ZNF831, MDFIC, TNFAIP3, BHLHA15, ZFR2, SLC35D1, TNIP3, BRI3BP, PGGHG, PHLPP2, KCTD15, DDX60, H2AC15, MYB, NUAK2, ITGB7, ITPRIPL1, PARD3B, RALGAPA2, NFIL3, ARG1, ADD3, MTMR8, ACAP1, RALGPS2, S100A4, TNFSF13B, EMP1, PIM1, ZDHHC14, RPS6KA3, PLCL1, HDAC7, SYCP2, TNNI2, GPR82, TMEM120B, BHLHE40, PPARG, PPP1R3D, C16orf54, TIMELESS, INF2, RASA2, CREM, CCNB3, FUOM, SLC5A6, SAMHD1, SBK1, CRACR2A, CXCR5, KIAA1671, RESF1, E2F2, NCAPG, TNFRSF25, AQP3, GPR52, CD74, ITPR3, CDT1, ARF6, DTL, TTK, CAPN2, ERAP2, FCMR, JAKMIP1, ST6GALNAC2, YWHAZ, FBL, EIF3F, CD40LG, CXXC5, TES, ISG20, DAPK1, PELO, GSR, GPX1, DEF6, TTC7A, MXD3, CST7, TOP2A, RDX, DUSP4, TP53I11, RFTN1, LDHA, FANCD2, ASF1B, TTC39B, HLA-DOA, NALF2, PYGB, ODC1, CXCR4, CDNF, CRYBG1, LIMD2, GRAMD4, CDCA7L, SH3KBP1, PDXK, CCDC88C, RRM2, GPR55, HIP1R, SMC4, SORL1, MOV10, FLNA, TMEM154, TMC8, SLC1A2, ZAP70, NCALD, TSPO, IKZF2, A4GALT, NUP210, LGALS1, CAST, ADAM8, RGS16, PPA1, TUBB4B, DIAPH3, RCAN3, TMC6, PI4K2B, ENPP4, MAP4K1, TMOD3, TRPV2, ASNS, CSGALNACT2, SATB1, PABPC1, MICAL1, SULF1, CD38, LDLRAP1, EPHB6, RAB8A, LFNG, COX4I1, YBX3, WFS1, MPDZ, TMEM123, ETHE1, ZNRF1, EME1, SMPD1, MYBL1, LPIN1, CDCA8, ARL4C, SLC15A2, HSF4, BACH2, LRBA, AIFM2, MYH9, ST8SIA4, PHLDA1, AGTPBP1, RORC, CAMKK2, ANGPTL4, RPS5, PCED1B, ABCC1, KIF13A, CLEC7A, BICDL1, CENPF, ADGRG5, DYNLT3, MAP3K1, OTUD7B, CEP164, UBE4A, CHST11, CD44, CD4, ORC1, RAB11FIP4, DLGAP5, TNK1, GRAMD1B, SKAP1, CDCA7, SMPDL3A, LIMK1, ASPM, CRYBG2, NET1, SPTAN1, PFN1, FN1, KIF23, LONRF1, CAMK4, NCAPH, SULF2, TK1, SHCBP1, CENPE, UBD, ANO9, CD226, SFMBT2, ZRSR2, GRK6, STXBP2, MYBL2, UBE2S, SYNE3, SLC4A4, NR4A1, F5, SH2D2A, IL1A, CDC20, PDGFD, SRGN, ARAP2, IL27RA, ANXA4, ADAM19, PBX3, SLC41A2, THEMIS, ZNF792, TBC1D2, RAB27A, NLRP12, VDR, SCML4, PRC1, LCN2, RASGRP1, TBXAS1, ACTN1, SGO1, KLF11, SLC4A11, BPGM, KIF2C, STT3B, BTN2A2, TOX, SIGLEC6, DOCK5, DMXL2, KIF14, BCAT1, CDCA5, PFKFB2, KCTD10, CSRNP1, KIAA1217, LGALS3, C21orf91, BCL11B, CDC45, CCDC69, PFKP, IFIH1, CD55, FLNB, CD93, TKT, E2F1, IRF4, TPST1, ECT2, INPP4A, CIITA, ANTXR2, POU2AF1, CCSAP, RIPOR2, EML2, TSPAN5, RPL13, JDP2, SLC25A24, TACC3, ENPP1, DSC2, MYADM, SARS1, IMPDH1, CTSW, PARP8, TIGIT, MLLT3, DAAM1, L1CAM, VASP, SLC12A2, KIFC1, TNFAIP2, EHF, TEC, SYTL2, GSN, MAPK6, SLF1, CCNF, AOAH, ELL3, ANGPTL1, CRTC3, GLB1, NEMP2, AHI1, PTPN4, H2AX, TESPA1, GCNT1, PIK3IP1, CIT, RBM23, RPL10A, PON2, LIN9, TPX2, SH3BGRL3, ID2, COL15A1, SETBP1, ARHGAP30, KNTC1, VRK1, FEN1, DUSP2, TXK, TPM3, NR4A3, KIF11, SDC2, EZR, NDRG1, IQGAP1, FAS, LDLR, CASTOR1, ZC3H12A, UTRN, TSPAN2, ZSWIM7, STK17B, RHEX, CBLB, SLC16A6, LRRFIP2, PET100, PRKCE, SFT2D2, TFRC, PIK3C2B, FFAR2, GZMH, CD68, FCN2, TMEM71, SEPTIN11, CENPH, MT-CO1, MAB21L2, CPSF6, ANXA2, STEAP4, IL2RB, TPPP3, H2BC11, EZH2, DIAPH1, ASB2, KIF18B, AEN, CDC25B, HMMR, P2RY10, LIMA1, PRKD2, NCR1, CSTB, PAM, CHTF18, EGR3, CARS1, MAN1C1, DIXDC1, CKAP2L, RARA, KLRK1, PNP, ARHGEF1, H2AC7, BLTP3B, IL12RB1, HLF, ITIH5, TNIK, CRIP2, CTSL, GRB10, UNC13D, EGR1, OAT, BCL3, PDE4D, OSBPL3, OR51E1, GRAMD2B, RSAD2, RASSF1, SLAMF6, JAML, SIT1, MYOF, PTP4A3, ITIH3, CCDC50, KIF15, TRAF4, PPP1R16B, PTGS2, PTPN3, ARID5B, MARCHF2, MAGOHB, BCL11A, CYP4F3, TONSL, LDHD, FABP5, ADAM12, HIVEP2, ANKRD33B, SLAMF7, RAB5IF, ITPR1, SPN, UBTD1, TSPAN13, NCAPD2, ABLIM1, SCART1, DAPK2, CISH, HYCC1, CSF1, RGCC, R3HDM4, MNDA, CLSPN, GPR68, CXCR3, KIF22, KIF20A, SLC6A9, VWA5A, LCK, OSBPL1A, CTSZ, GFI1, B3GALNT1, SUSD1, UHRF1, MATK, PSMB9, ADGRE3, HNMT, TCF4, ARL6IP5, FHL3, TBC1D4, PACC1, KIT, HS1BP3, RPL7A, CD163, ACTG1, CD109, FITM1, HIVEP1, SYTL1, DUSP5, HOPX, RPL32, STK10, BUB1, CARMIL2, ATG16L2, LACTB, SYNE1, CTLA4, PRKCA, VIM, COLEC12, TBC1D10A, EMILIN2, CCL5, E2F7, LEF1, HK3, GDPD5, ANXA5, ARHGEF3, PTPN7, ACTN4, NAPEPLD, POLD1, PLSCR1, MMD, GPR174, NUCB1, ESPL1, PECAM1, AGAP2, RMI2, SH2D3C, CERKL, MAPKAPK2, KIAA0040, CDCA2, F13A1, TLE5, ZNF683, ADGRE5, H2AC12, MAST4, ZDHHC23, NFKB2, SGO2, LMNA, TRAF3IP2, MYO1G, ADGRE1, H2AC21, MIMS2, TLDC2, DNAH11, PTGR1, DPP4, SLC11A1, PRR5L, CD69, ATP2B4, VOPP1, RUNX2, MFSD6, EHD3, MCM2, GRAP2, UCP2, EGLN3, DYRK3, DNAI3, NIBAN2, SLAMF1, KNL1, APH1B, HS3ST3B1, HMGB2, PLEKHG3, CD300LF, CDYL2, NME1, FOXO1, TCF19, MYO5A, BRCA2, RFX2, ACSL4, GBP2, DENND4A, PRDX4, P2RY8, RBL1, RRAS2, STK17A, SYTL3, PTPN1, GLIPR2, TOPAZ1, OLR1, TAF4B, MICALL1, POLE, DAB2, INCENP, UNC119, SLC1A4, SVIL, H2AC11, PPBP, CYFIP2, PDLIM7, MRPS25, FAM43A, STAT4, SLC35H1, PRDX6, NCAPG2, NT5C, FAR2, SPOCK2, HS6ST1, PTGER4, SSR4, CLEC2B, IKBKE, LMNB1, SUN2, MCM5, CTSH, IL12RB2, ITGA1, FOXP1, SLC7A5, CEBPD, CD244, SCLY, STMN1, PHACTR2, SV2C, TNFSF9, CCL24, SLCO3A1, SRM, OXCT1, RASGRP2, CPD, SH3BP5, PDCD1, LGMN, ACKR4, B4GALT5, IKZF3, ITGA5, ZBTB16, GNG2, INPP5B, CYP7A1, CENPA, BCL2L1, FOXM1, TUBA4A, MOB3A, PANX1, REV1, RAB11FIP1, TICRR, FRY, LAG3, NFKB1, S100A10, PTPN22, EAF2, MRC1, PMAIP1, SYT3, CD5, SLC9A1, SPNS1, ZNF367, TRAF5, STK38, STX1A, CDR2, KCNA3, MKNK2, REL, CRY1, CHAF1A, IL2RA, STAMBPL1, ISOC1, NHERF1, CTSC, CCDC107, KIF4A, PLEC, TAC3, SIPA1L1, KLF4, TRIOBP, UAP1, ADAMTSL4, KCTD17, GRK5, MAN1A1, STEAP3, TTC39C, ARHGDIB, CKS2, CLIC4, SPC24, GPNMB, TP73, JCHAIN, DPF3, GFOD1, FOSL2, CD247, CR1, CAPG, EHD1, RUNX3, SLC9A7, IL1B, FCRL4, MCTP2, MASTL, UPP1, FANCI, ANXA6, S100A6, SEPTIN1, TNIP1, RPLP0, MCM10, SHKBP1, RPS6, PTPRE, GAREM1, FCN1, FASLG, S1PR2, PLCD1, KCNAB2, PYGL, IL1R2, LAMB1, CEBPB, RBM38, CHST15, SOCS3, TRERF1, ZBTB32, GINS1, CDC42EP3, TMSB4Y, STK39, ETS1, FAM117A, SEPTIN6, SERPINI1, RORA, MCEMP1, CDK2AP1, IRS2, FNBP1, TREML2, GADD45B, GPR183, CEP170B, AURKB, TNFRSF18, H3C10, ITGA3, ITGA4, LLGL2, GEN1, KCNQ5, EGFR, ESYT1, NHSL3, CD1A, CFP, ATP10A, JAZF1, KLF8, FLVCR2, NIBAN1, ACOT7, TAGLN2, ECM1, CD101, EGR2, IL1RAP, SLC41A1, RAB8B, MPP7, SPTBN1, SLAIN1, CKAP2, GUCY2C, CSF3R, CLEC17A, EMB, ANXA1, UBE2J1, PCGF5, MTBP, CCR2, LAX1, SLC16A1, CASZ1, LTA, TCF7, WEE1, GLCCI1, ARHGEF16, MOB2, ZGRF1, AHCY, HSPB1, S100A9, GCH1, ARRDC4, FAM111A, CTSB, SOCS1, POLQ, OPTN, CNN2, H1-3, ANKRD28, TIMP1, PRKCQ, TEDC1, RAC2, HLA-DRA, TYMS, NDRG3, SELL, RASGRP3, PLXDC2, SLC37A3, JADE1, CSRP1, CD9, ELL2, NDE1, SERHL2, SLC25A6, IFT80, CDKN1A, MCM4, BCL2A1, AHNAK, S100A8, E2F8, GATA3, COXFA4L3, HLA-DQB1, MYO1E, ATP8B4, SLC35F2, SIGIRR, ZNF618, RASAL1
Column: GLIA-71-334-s006.xlsx-TableS7_highly_expressed_in_mac-human_orthologue
Caption: produced a high‐stringency set of 1031 genes enriched in macrophages compared to microglia (Table **S7**)  Table S7 highly expressed in macrophage  Click here for additional data file

Genes (27): VWA2, MLXIPL, TMEM119, NRK, SIRPB2, PTGS1, MS4A7, P2RY6, RPGRIP1, LTB4R2, TIFAB, CALCR, TNFSF15, CCL8, IRX6, LTC4S, ARL11, EGF, P2RY12, ADORA3, RAB3IL1, TREM2, GUCY2D, CPED1, TDRD1, GNGT1, CX3CR1
Column: GLIA-71-334-s013.xlsx-TableS5_top30_genes_microglia-Gene_name
Caption: stringent set of 239 genes comprising the pig microglia‐enriched gene list (Tables S4 and **S5**)  Table S5 top30 genes microglia  Click here for additional data file

Genes (27): CALCR, P2RY12, TIFAB, ARL11, LTB4R2, GNGT1, IRX6, EGF, RAB3IL1, NRK, CCL8, TMIGD3, LTC4S, VWA2, CPED1, TREM2, CX3CR1, TDRD1, GUCY2D, RPGRIP1, MS4A7, P2RY6, MLXIPL, SIRPB2, TMEM119, TNFSF15, PTGS1
Column: GLIA-71-334-s013.xlsx-TableS5_top30_genes_microglia-human_orthologue
Caption: stringent set of 239 genes comprising the pig microglia‐enriched gene list (Tables S4 and **S5**)  Table S5 top30 genes microglia  Click here for additional data file

Genes (129): APBB1IP, TLR6, STAB1, TGFBR2, VAV1, HEXB, IL13RA1, C1QB, PLCB2, EBI3, PDE3B, TNFRSF1B, BHLHE41, SLC7A7, PIK3AP1, C1QA, TGFBR1, DOCK8, OLFML3, NCF4, BLNK, ADRB2, SLC46A1, CYTH4, TREM2, GAS6, RHOB, F11R, ST3GAL6, PALD1, SLC15A3, CD180, RGS10, ADAP2, HLA-DMB, NCF1, PTAFR, CD37, BATF3, UNC93B1, ACP2, PIK3R5, EPB41L2, CX3CR1, IL10RA, CEBPA, SLC2A5, TGFB1, SLCO2B1, UBA7, GMFG, LYL1, NRIP1, HK2, LPCAT2, NCF2, PDGFB, ARPC1B, P4HA1, HCLS1, TYROBP, GAL3ST4, TMEM86A, ARHGDIB, PRKCD, FRMD4A, ARL11, C1QC, EVI2B, AIF1, FCGR1A, ARHGAP27, CTTNBP2NL, ENTPD1, IL6R, ABHD12, SUSD3, CTSS, HCK, FMNL3, PTGS1, ALOX5AP, SAMSN1, CD14, MAN2B1, ABI3, PMEPA1, RASAL3, INPP5D, FGD2, CSF1R, PIK3CG, TLR7, CLSTN1, WAS, LCP2, TIPE2, CMKLR1, P2RY6, GPR34, KCTD12, HAVCR2, CCR1, P2RY12, BMP2K, PTPN6, CYBA, LTC4S, SIPA1, TLR2, CKB, BIN2, MLXIPL, SRGAP2, ITPR2, CD53, CCR5, PYCARD, MERTK, NUAK1, P2RY13, IRF8, IL18, ZFP36L2, ITGAM, NCKAP1L, MAF, SASH3, LAPTM5
Column: GLIA-71-334-s011.xlsx-TableS16_genes_in_high_all_spec-gene
Caption: a total of 129 unique genes after combining all genes from these clusters (Table **S16**)  Table S16 genes in high all species clusters present once  Click here for additional data file

Paper: PMC10087207 (part 2 of 2)
